Paper: PMC3575813
Source: Rummagene, which extracts columns of genes from supplementary tables. Genes are given as human symbols even where the study used another organism, and not in the table's order.

Column: supp_gks1457_nar-02915-n-2012-File017.xlsx-Co-occurring_genes-319_genes_with_Exon-level_co-occurrence_for_Antisense_and_Editing
Caption: Supplementary Data
Genes (314): ACOX1, ACP3, ACSL6, ACTMAP, AHI1, AHR, ALPP, AMACR, AP3S2, AP5S1, APAF1, APOBEC3C, APOBEC3D, APOL1, ARPIN-AP3S2, ARSD, ARSK, ASB8, ASRGL1, ATCAY, ATG12, ATMIN, ATP1B2, ATPAF1, B3GNT3, BKGD, BMP8A, BPNT1, BTNL9, C9orf78, CARHSP1, CASP8, CAVIN1, CBFA2T2, CCDC142, CCDC152, CCNB1IP1, CCNYL1, CCP110, CD24, CDH1, CEP44, CES2, CHRNB1, CLCC1, CLN8, CNDP2, COQ10B, COX18, CPA4, CPT1A, CRISPLD2, CTSB, CTSS, CWF19L1, CYB561, CYCS, CYP20A1, DBT, DCLRE1C, DDA1, DEGS1, DHFR, DHFR2, DHTKD1, DNAJC14, DNAJC16, DNASE2, DNM1L, DPPA4, DTWD2, DTX3L, DUSP19, EIF3I, ENAH, EOGT, EXOC3L2, F11R, FAABTP, FADS1, FAM20B, FANCD2, FBXO17, FCRL1, FKBP9, GAPVD1, GATAD1, GATD1, GBP6, GCFC2, GGA1, GGA2, GINS4, GK5, GLB1L, GLTP, GM2A, GNB4, GNL3L, GOLGA3, GOLM2, GSR, GSTCD, GTF2F1, HERPUD2, HIGD1A, HK2, HOOK3, HSD17B7, HUNK, ICMT, IFIT3, IFNAR1, INPP5B, INTS2, INTS7, IVD, JRK, KCNJ11, KIAA1143, KIAA1191, KIF11, KIF1B, KIF3A, KPNA6, KREMEN1, KRI1, L2HGDH, LAMA4, LAMP3, LDLR, LILRA5, LIMD1, LIN54, LIN7C, LONP2, LSG1, LYRM2, LYRM7, MAPDA, MATR3, MCM4, MDM4, MED29, MED6, MET, METTL6, MGRN1, MOCS3, MPHOSPH8, MRM2, MRPL30, MRPL52, MRPS25, MRPS27, MSRB3, MTDH, MYO1C, NDRG3, NDUFC2, NFKBIB, NIBAN1, NICN1, NKIRAS2, NQO1, NSRP1, NUBPL, NUDT4, NUGGC, NUP43, NXN, OGFOD1, OPA3, OR7D2, ORAI2, PAFAH2, PAICS, PBLD, PCYOX1, PDE6A, PDLIM5, PEX13, PGPEP1, PHACTR4, PIGM, PIGW, PIGX, PIK3R2, PLEKHA1, PLEKHA2, PLEKHJ1, PLPBP, PNMA8A, PNPT1, POLR2D, POU2AF1, PPFIBP1, PPIA, PPIL6, PRR11, PTGES, QNG1, R3HDM2, RAB21, RAB29, RAB2B, RABL2B, RAD1, RAD51, RASA4, RBM3, RBSN, RFC5, RFWD3, RHNO1, RNF125, RNF170, RPL13, RPL27A, RPL28, RSL1D1, RTF1, RUNDC1, SAMHD1, SDE2, SERPINB9, SFXN3, SIGLEC11, SLC11A2, SLC12A6, SLC17A5, SLC19A3, SLC25A15, SLC25A32, SLC26A2, SLC30A4, SLC31A1, SLC35D4, SLC35E1, SLC35F2, SLC35F6, SLC60A1, SMU1, SMYD4, SNAP23, SNAPC3, SNTB2, SPAG9, SPG7, SPRYD7, SSR3, ST3GAL2, STEEP1, STK10, STK4, STRIP2, SUPT7L, SWAP70, SYNJ2BP, SYT11, SYT15, TAF8, TBXA2R, TCF7, TCTA, TEP1, TES, TFDP2, THEM4, TIGAR, TIMM29, TIPE1, TM7SF3, TMEM120B, TMEM192, TMEM41B, TMEM50B, TMEM53, TMEM97, TMT1A, TNFRSF10B, TNFRSF9, TNFSF10, TNFSF9, TOR1AIP1, TP53, TPM3, TSPAN31, TTPA, UBE2G2, UBIAD1, UGDH, USP28, VHL, VPS26C, VPS53, WSB1, YRDC, ZDHHC20, ZFP14, ZNF250, ZNF253, ZNF320, ZNF500, ZNF554, ZNF557, ZNF587, ZNF655, ZNF69, ZNF721, ZNF766, ZNF776, ZNF785, ZNFX1

Column: supp_gks1457_nar-02915-n-2012-File016.xlsx-3_UTR-gene
Caption: Supplementary Data
Genes (843): AARS2, AASS, ABCF2, ABHD15, ABHD17B, ACBD7, ACOX1, ACP3, ACSL6, ACSS3, ACTMAP, ACVRL1, ADAMTS4, ADAT1, ADIPOQ, AFG2A, AFMID, AGMAT, AHI1, AHR, AK1, AK2, AK3, AKAP5, AKIP1, ALDH6A1, ALDH7A1, ALG1, ALKBH4, ALPP, AMACR, ANAPC16, ANKRD40CL, ANKS1B, ANKS4B, AP1S3, AP3S2, AP4S1, AP5S1, APAF1, APOBEC3C, APOBEC3D, APOBEC3F, APOL1, APOL2, APOOL, ARHGAP1, ARHGAP11A, ARL17A, ARLN, ARPIN-AP3S2, ARSA, ARSD, ARSK, AS3MT, ASB16, ASB8, ASRGL1, ATCAY, ATF7IP2, ATG10, ATG12, ATG14, ATM, ATMIN, ATP1A2, ATP1B2, ATP6V1A, ATPAF1, ATXN3, B3GALNT2, B3GNT3, BCAS4, BIVM, BKGD, BLOC1S6, BMP7, BMP8A, BORCS8, BPHL, BPNT1, BTNL9, BUD23, C11orf58, C12orf43, C15orf40, C19orf12, C21orf58, C2CD4A, C2orf15, C6orf132, C9orf78, CA5B, CACNG8, CARHSP1, CASP10, CASP14, CASP2, CASP6, CASP8, CAVIN1, CBFA2T2, CBX5, CC2D1B, CC2D2A, CCDC122, CCDC142, CCDC152, CCDC69, CCDC8, CCL28, CCNB1IP1, CCNF, CCNYL1, CCP110, CD24, CDC6, CDCA7L, CDH1, CDKAL1, CDT1, CENPN, CEP104, CEP20, CEP44, CES2, CFD, CFLAR, CHEK1, CHMP1B, CHMP4C, CHRNB1, CHRNB4, CHST6, CISD2, CLCC1, CLN8, CNBP, CNDP2, COLGALT1, COQ10B, COQ7, COX16, COX18, COX6B2, CPA4, CPPED1, CPS1, CPT1A, CR1, CRCP, CRISPLD2, CRK, CRLF3, CTSB, CTSS, CWF19L1, CYB561, CYCS, CYP20A1, DARS1, DBT, DCAF16, DCLRE1C, DDA1, DDOST, DDX19A, DDX51, DDX55, DEGS1, DENND5B, DENND6A, DENR, DESI1, DHFR, DHFR2, DHODH, DHTKD1, DMAC2L, DNAAF10, DNAH11, DNAJC14, DNAJC16, DNAJC18, DNAJC19, DNAJC24, DNAJC30, DNAL1, DNASE2, DNM1L, DPPA4, DPY19L4, DRAM1, DSEL, DSG2, DSTYK, DTD2, DTWD2, DTX3L, DUSP18, DUSP19, DVL3, DZANK1, DZIP1, ECE1, EEF2K, EFHC1, EHD2, EIF2A, EIF2AK2, EIF2S3, EIF3I, EMP2, ENAH, ENOSF1, EOGT, ERAP2, ERCC1, EVI5, EXOC3L2, EXOG, EXOSC2, EXOSC6, F11R, FAABTP, FAAP24, FADS1, FAHD1, FAM114A1, FAM20B, FANCD2, FASTKD2, FBXL18, FBXL20, FBXO17, FBXO27, FBXW8, FCF1, FCRL1, FHDC1, FKBP9, FOXRED2, FRMD8, FXN, GAPVD1, GATAD1, GATC, GATD1, GBP4, GBP6, GCAT, GCFC2, GDE1, GFOD2, GFPT1, GGA1, GGA2, GGCX, GHDC, GINS4, GJC1, GK5, GLB1L, GLB1L3, GLG1, GLTP, GM2A, GNB4, GNB5, GNE, GNG4, GNL3L, GNPNAT1, GNS, GOLGA3, GOLGA8A, GOLM2, GOLPH3L, GP2, GPX8, GRIPAP1, GRSF1, GSR, GSTCD, GTF2F1, GTF2H5, GTPBP10, GUCA1B, GUF1, H6PD, HASPIN, HAUS2, HCAR1, HEATR5A, HELZ2, HERPUD2, HES2, HIGD1A, HILPDA, HJURP, HOGA1, HOOK3, HPSE, HRH1, HSCB, HSD17B7, HSD3B7, HUNK, IAPP, ICAM1, ICE2, ICMT, IFIT3, IFNAR1, IFNAR2, IFNLR1, IL11, IL13RA1, IL17RA, IL21R, IMPA1, INIP, INPP5B, INPP5F, INTS2, INTS7, IRGQ, ITPRIPL2, IVD, JOSD1, JRK, KANK2, KCNE4, KCNJ5, KDM4B, KIAA0319L, KIAA1143, KIAA1191, KIF11, KIF1B, KIF1C, KIF3A, KLHL27, KLHL6, KLK7, KLRG1, KPNA6, KRABD2, KRABD4, KREMEN1, KRI1, KRIT1, L2HGDH, LAMA4, LAMP2, LAMP3, LAMTOR3, LARS1, LDAF1, LDHAL6A, LDLR, LGSN, LILRA5, LIMD1, LIN54, LIN7C, LLPH, LONP2, LPCAT3, LRRC25, LRRC57, LRRC58, LRTOMT, LSG1, LTO1, LYRM2, LYRM7, LYZ, MAGEB10, MAK, MALL, MAP4, MAPDA, MATR3, MAVS, MBD4, MBOAT2, MCM4, MDM4, MED17, MED29, MED6, MELTF, MESD, MET, METTL16, METTL6, METTL8, MFAP5, MGRN1, MIMS2, MIS18A, MOAP1, MOB3A, MOCS3, MPHOSPH8, MPPE1, MPV17L2, MREG, MRI1, MRM2, MRPL30, MRPL4, MRPL44, MRPL52, MRPS16, MRPS25, MRPS27, MS4A7, MSRB3, MTDH, MTPAP, MYADM, MYO10, MYO1C, MYOM3, NAA40, NABP2, NCBP1, NDRG3, NDUFC2, NDUFV3, NFKBIB, NIBAN1, NICN1, NIP7, NIPAL1, NKIRAS2, NMT2, NOM1, NPAP1, NQO1, NSRP1, NT5DC3, NUBPL, NUDT4, NUGGC, NUP43, NUP58, NXN, NXPE3, OGFOD1, OGFOD3, OLFML1, OLFML2A, OPA3, OPTN, OR51E2, ORAI2, OSTM1, P3H4, PACRGL, PAFAH2, PAICS, PAPLN, PAQR5, PARD6G, PBLD, PCDHB16, PCSK6, PCYOX1, PDAP1, PDE11A, PDE12, PDE6A, PDLIM5, PDP2, PECAM1, PECR, PEX13, PEX2, PFAS, PGAM5, PGCKA1, PGPEP1, PHACTR4, PHAX, PHF20, PIGM, PIGO, PIGW, PIGX, PIK3R2, PILRA, PKNOX1, PLCD3, PLD6, PLEKHA1, PLEKHA2, PLEKHG2, PLEKHJ1, PLIN3, PLIN5, PLPBP, PLPP5, PLXDC1, PNMA8A, PNO1, PNPT1, PNRC1, POFUT1, POLH, POLK, POLR1B, POLR1E, POLR2D, POLR2J2, POPDC1, POU2AF1, PPEF2, PPFIBP1, PPHLN1, PPIA, PPID, PPIL6, PRR11, PRXL2A, PSMB2, PSMD5, PSMD9, PSPH, PTGES, PTGR2, PUS7, PVR, QNG1, QPCTL, QRSL1, R3HDM2, RAB21, RAB29, RAB2B, RAB36, RAB37, RAB3B, RABL2A, RABL2B, RAD1, RAD51, RASA4, RASGRP4, RBBP9, RBM3, RBM48, RBMS2, RBSN, RDH10, REL, RETREG3, RFC2, RFFL, RFLNB, RFWD3, RHOF, RINL, RIPOR2, RMDN1, RND2, RNF125, RNF14, RNF157, RNF168, RNF170, ROCK2, RP2, RPL13, RPL27A, RPL28, RPP14, RPS20, RPS24, RRM2, RRP7A, RSKR, RSL1D1, RSPH1, RTCA, RTF1, RUFY3, RUNDC1, SACK1E, SACK1H, SAMD5, SAMHD1, SAV1, SCAF11, SCAI, SCIN, SCML2, SCN3B, SDE2, SEC14L4, SEC22A, SERINC1, SERPINB9, SF3B3, SFXN3, SGO1, SGTB, SHE, SHPK, SIGLEC10, SIGLEC11, SIN3A, SINHCAF, SIRAL2, SIRT5, SKA1, SLC11A2, SLC12A6, SLC12A8, SLC16A4, SLC17A5, SLC19A3, SLC24A4, SLC25A15, SLC25A32, SLC25A43, SLC25A51, SLC26A2, SLC27A1, SLC2A3, SLC2A6, SLC30A4, SLC31A1, SLC35D4, SLC35E1, SLC35E2B, SLC35E3, SLC35F2, SLC35F6, SLC4A1, SLC4A8, SLC60A1, SLC67A2, SLU7, SMAD9, SMC5, SMIM11, SMPDL3B, SMU1, SMYD4, SNAP23, SNAP29, SNAPC1, SNAPC3, SNRNP48, SNTB2, SP140L, SPAG9, SPECC1, SPG7, SPN, SPRYD7, SRD5A3, SRFBP1, SSR1, SSR3, ST3GAL2, STEEP1, STK10, STK4, STMP1, STRIP2, STX2, SUGP2, SULT1A3, SULT1A4, SUMF2, SUPT7L, SVOP, SWAP70, SYNJ2BP, SYNJ2BP-COX16, SYNRG, SYT11, SYT15, TAF8, TANGO2, TBC1D20, TBCC, TBCCD1, TBXA2R, TCEA3, TCF7, TCTA, TEP1, TERF2, TES, TFDP2, TGS1, THEM4, TIGAR, TIMM29, TIMM50, TINAGL1, TIPE1, TLCD2, TM7SF3, TMC7, TMED5, TMEM119, TMEM120B, TMEM130, TMEM17, TMEM184C, TMEM192, TMEM223, TMEM25, TMEM33, TMEM38A, TMEM40, TMEM41A, TMEM41B, TMEM50B, TMEM53, TMEM97, TMPO, TMT1A, TNFRSF10A, TNFRSF10B, TNFRSF9, TNFSF10, TNFSF9, TNS4, TOR1AIP1, TOR1AIP2, TOX4, TP53, TPM3, TPMT, TRIM5, TRIM65, TRIM68, TRIOBP, TRMT2B, TRMT9B, TRPM7, TRUB2, TSNAX, TSPAN14, TSPAN31, TSPYL1, TTC21B, TTPA, TXNDC15, UBE2G2, UBIAD1, UBXN2A, UGDH, UGGT1, UPK3BL1, UQCR11, USP28, UTP20, VHL, VMA21, VPS13B, VPS26C, VPS33A, VPS41, VPS53, VSIG1, WNT7B, WSB1, XIAP, XTBD1, XXYLT1, YEATS2, YIPF5, YME1L1, YRDC, ZBTB24, ZBTB8A, ZDHHC20, ZFP14, ZFP42, ZKSCAN7, ZNF100, ZNF107, ZNF234, ZNF250, ZNF253, ZNF264, ZNF276, ZNF277, ZNF320, ZNF329, ZNF394, ZNF417, ZNF426, ZNF43, ZNF431, ZNF440, ZNF500, ZNF517, ZNF527, ZNF551, ZNF552, ZNF554, ZNF557, ZNF562, ZNF566, ZNF587, ZNF611, ZNF621, ZNF655, ZNF662, ZNF682, ZNF69, ZNF701, ZNF708, ZNF709, ZNF714, ZNF721, ZNF737, ZNF765, ZNF766, ZNF773, ZNF776, ZNF780B, ZNF783, ZNF785, ZNF793, ZNF814, ZNF841, ZNF850, ZNF91, ZNFX1, ZNHIT6, ZSCAN12, ZSCAN2, ZSWIM1

Column: supp_gks1457_nar-02915-n-2012-File016.xlsx-CDS-gene
Caption: Supplementary Data
Genes (12): AZI2, IFNAR2, KCNRG, NAE1, NDUFA11, PDHA1, RPP30, SULT1C2, TBXA2R, TMEM67, ZNF195, ZNF283

Column: supp_gks1457_nar-02915-n-2012-File015.xlsx-5_UTR-gene
Caption: Supplementary Data
Genes (19): AKR1A1, CES2, DNASE1, EFHC1, HK2, IL4R, KCNJ11, LTB4R, MATR3, MDM4, MRPL49, OR7D2, P2RX7, PDLIM5, PSMG3, RFC5, RHNO1, TCF7, TDP1

Column: supp_gks1457_nar-02915-n-2012-File015.xlsx-3_UTR-gene
Caption: Supplementary Data
Genes (585): AADAT, ACAD11, ACBD5, ACOX1, ACP3, ACSL6, ACTMAP, AHI1, AHR, ALDH16A1, ALDH3A2, ALDH3B1, ALDH8A1, ALG9, ALPP, AMACR, AP3S2, AP5S1, APAF1, APOBEC3C, APOBEC3D, APOF, APOL1, ARCN1, ARPIN-AP3S2, ARSD, ARSK, ARSL, ASB6, ASB8, ASL, ASRGL1, ATCAY, ATF5, ATG12, ATMIN, ATP1B2, ATP5MF-PTCD1, ATP8B1, ATP8B2, ATPAF1, AUNIP, B3GNT3, BCAS1, BCKDHB, BCL10, BDH1, BFAR, BKGD, BMP8A, BPNT1, BRCA2, BTN3A2, BTNL9, C10orf95, C14orf119, C1RL, C1orf174, C9orf78, CACYBP, CARHSP1, CARNMT1, CASP8, CAV2, CAVIN1, CBFA2T2, CCDC125, CCDC137, CCDC142, CCDC152, CCL22, CCNB1IP1, CCNYL1, CCP110, CD209, CD24, CD68, CD82, CDC40, CDH1, CDH17, CEP126, CEP135, CEP44, CERK, CES2, CHRNB1, CHST12, CIAO1, CLCC1, CLDN11, CLDN18, CLEC7A, CLN8, CMKLR2, CNDP2, COA8, COMMD2, COPA, COQ10B, CORO2A, COX18, COX19, COXFA4, CPA4, CPM, CPSF2, CPT1A, CRISPLD2, CROT, CRX, CTSB, CTSS, CWF19L1, CXCL16, CXorf38, CYB561, CYCS, CYP20A1, DAPP1, DBR1, DBT, DCLRE1C, DDA1, DDX46, DEGS1, DENND4C, DFFA, DHFR, DHFR2, DHTKD1, DIP2A, DIS3, DIS3L, DNAJC14, DNAJC16, DNASE2, DNM1L, DNPEP, DPP9, DPPA4, DSC1, DTWD2, DTX3L, DUSP19, EEF1A1, EIF2AK4, EIF3I, ENAH, EOGT, ERBB3, EXOC3L2, F11R, F3, FAABTP, FADS1, FADS6, FAM124B, FAM204A, FAM20B, FAM234B, FANCD2, FANCE, FBLIM1, FBXO17, FCGR2A, FCRL1, FFAR2, FGFR1, FKBP9, FUT1, GALM, GALNT6, GAPVD1, GARRE1, GATAD1, GATD1, GBP6, GCFC2, GCLM, GCM1, GGA1, GGA2, GIN1, GINS4, GK5, GLB1L, GLTP, GM2A, GNB4, GNL3L, GOLGA2, GOLGA3, GOLM2, GPI, GPR155, GPR37L1, GRB2, GREB1, GSR, GSTCD, GSTM3, GTF2F1, GTSE1, HERPUD2, HIGD1A, HINT3, HIP1, HLA-DOA, HOOK3, HP1BP3, HSD17B7, HSDL1, HSPA5, HUNK, ICMT, IDS, IFIT3, IFNAR1, IFT22, IFT54, IL10, IL18, IL6R, INHBE, INPP5B, INTS2, INTS7, IRAK1, ITPK1, IVD, JRK, KIAA1143, KIAA1191, KIF11, KIF1B, KIF3A, KLHL8, KPNA6, KREMEN1, KRI1, L2HGDH, LAMA4, LAMP3, LAX1, LDLR, LETM1, LILRA5, LILRB1, LIMD1, LIN54, LIN7C, LMOD3, LONP2, LSG1, LSM5, LY75, LYRM2, LYRM7, MAGT1, MAN2A2, MANSC1, MAPDA, MATR3, MCM4, MCM8, MCMDC2, MCOLN2, MDM4, MED29, MED6, MET, METTL2A, METTL6, MFSD11, MGP, MGRN1, MIGA1, MIMS1, MINDY2, MIS12, MMACHC, MOCS3, MPHOSPH8, MRM2, MRPL30, MRPL49, MRPL52, MRPS25, MRPS27, MRTO4, MSH3, MSMO1, MSRB3, MTDH, MTHFR, MTMR12, MTRF1, MXRA7, MYO1C, NADK2, NCMAP, NDRG3, NDUFAF7, NDUFC2, NF2, NFATC2IP, NFKBIB, NIBAN1, NICN1, NKIRAS2, NME6, NPHS1, NQO1, NSRP1, NSUN4, NUBPL, NUDT15, NUDT19, NUDT4, NUGGC, NUMBL, NUP43, NXN, OGFOD1, OPA3, ORAI2, OSBPL2, P2RX7, P3H2, PAFAH2, PAICS, PAQR7, PARD6B, PARP14, PBLD, PCDHB9, PCM1, PCYOX1, PDE6A, PDE6B, PDLIM5, PDSS2, PEX13, PGM2L1, PGPEP1, PHACTR4, PIGM, PIGR, PIGW, PIGX, PIK3R2, PLA2G12A, PLAC8, PLEKHA1, PLEKHA2, PLEKHG1, PLEKHH2, PLEKHJ1, PLPBP, PM20D2, PNMA8A, PNPT1, POLE3, POLR2D, POLR3A, POU2AF1, PPFIBP1, PPIA, PPIL6, PPM1B, PRELP, PRPF4, PRR11, PTCD1, PTGES, QNG1, QTRT2, R3HDM2, RAB11FIP1, RAB21, RAB29, RAB2B, RAB3D, RABL2B, RAD1, RAD51, RASA4, RBBP5, RBM3, RBPMS, RBSN, RD3, RFWD3, RHBDL2, RHD, RHPN2, RMI1, RNF125, RNF170, RPH3AL, RPL13, RPL22L1, RPL27A, RPL28, RPL32, RPP30, RSL1D1, RTF1, RUNDC1, S100PBP, SAMHD1, SAR1B, SDE2, SEC22C, SENP5, SERPINB9, SF3A3, SFXN3, SGK3, SH3BP2, SHROOM1, SHROOM4, SIGLEC11, SLA2, SLAMF7, SLC11A1, SLC11A2, SLC12A6, SLC14A1, SLC15A1, SLC16A12, SLC17A5, SLC19A3, SLC25A15, SLC25A32, SLC26A2, SLC2A11, SLC30A4, SLC31A1, SLC35D4, SLC35E1, SLC35F2, SLC35F6, SLC47A1, SLC4A5, SLC60A1, SLFN13, SMU1, SMYD4, SNAP23, SNAPC3, SNRPD3, SNTB2, SNX22, SNX27, SNX29, SPAG9, SPATS2, SPG7, SPRYD7, SPTLC1, SPTSSA, SSR3, ST3GAL2, STAR, STAT2, STAT3, STEEP1, STK10, STK4, STOM, STRIP2, SULT1A1, SULT1E1, SUPT7L, SWAP70, SYNJ2BP, SYT11, SYT15, TAF1, TAF8, TAT, TBXA2R, TCF7, TCTA, TEP1, TERF1, TES, TFDP2, TGIF2, THEM4, TIGAR, TIMM29, TIPE1, TM7SF3, TMEM106A, TMEM120B, TMEM128, TMEM192, TMEM41B, TMEM50B, TMEM52B, TMEM53, TMEM97, TMT1A, TNFAIP2, TNFRSF10B, TNFRSF9, TNFSF10, TNFSF9, TOR1AIP1, TP53, TPM3, TPM4, TPRG1L, TRAF5, TRAPPC2, TRIM38, TRIM45, TRIM52, TRIM56, TRIM58, TRIM74, TSPAN31, TSR1, TTPA, TUBGCP4, TUFT1, TYW5, UBE2G2, UBIAD1, UBOX5, UGDH, UPK1B, USP14, USP28, VHL, VPS13C, VPS26C, VPS4B, VPS53, WDR33, WDR55, WSB1, YPEL1, YRDC, YY2, ZC3HAV1L, ZDHHC20, ZFP14, ZFP90, ZNF106, ZNF14, ZNF160, ZNF250, ZNF253, ZNF260, ZNF320, ZNF345, ZNF37A, ZNF425, ZNF430, ZNF500, ZNF506, ZNF529, ZNF544, ZNF554, ZNF557, ZNF563, ZNF587, ZNF594, ZNF626, ZNF655, ZNF665, ZNF681, ZNF69, ZNF721, ZNF766, ZNF776, ZNF785, ZNFX1, ZSCAN29, ZSWIM7, ZYG11B
